Paper: PMC7911929
Gene lists read by software from the paper's tables and supplementary files (Rummagene). Names were converted to human gene symbols, whatever the organism studied; row order is not kept.

Column: pharmaceutics-13-00167.nxml--Formulations
Caption: APC solubility in the various SNEDDS is shown in **Table 4**  Solubility of APC in SNEDDS formulationsF1F2F3F4F5F6F7F8F9F10F11F12F13F14
Genes (10): ATP5PF F10 F11 F12 F2 F3 F5 F7 F8 F9
